Paper: PMC5869865
Source: Rummagene, which extracts columns of genes from supplementary tables. Genes are given as human symbols even where the study used another organism, and not in the table's order.

Column: ebc-61-ebc20170055.nxml--Gene
Caption: the perturbations in the autophagy pathway in these conditions are described in subsequent sections (**Table 1**)  Overview of defective autophagy in lysosomal storage disordersTripeptidyl peptidase 1CLN3CLN5CLN6CLN7Cathepsin DNPC1NPC2GlucocerebrosidaseSphingolipid hydrolase cofactorTRPML1Acid α-glucosidaseIsoform LAMP2bVMA21
Genes (11): NPC1, NPC2, CLN6, MCOLN1, MFSD8, CLN3, LAMP2, CLN5, GBA1, VMA21, GAA

Column: ebc-61-ebc20170055.nxml--Protein
Genes (8): CLN3, MFSD8, MCOLN1, VMA21, CLN5, NPC2, CLN6, NPC1
